Source: Rummagene, which extracts columns of genes from supplementary tables. Genes are given as human symbols even where the study used another organism, and not in the table's order.

Genes (8): MMP9, IL13, IDO1, GAPDH, IL4, TNF, IL6, IL17A
Column: pone.0095726.s002.xlsx-TableS2-Table_S2_Primer_setsused_in_this_study
Caption: categorical variable; <200 or ≥200, antiretroviral therapy (ART), and antibiotic administration (Table S1 in **File S2**)  (XLSX)  Click here for additional data file

Paper: PMC3994144
